Source: Rummagene, which extracts columns of genes from supplementary tables. Genes are given as human symbols even where the study used another organism, and not in the table's order.

Genes (8): UHRF1 DTL ATAD5 CIT TIMELESS CLSPN KIF4B BRCA1
Column: 41598_2021_Article_81971.nxml--Correlated_Gene
Caption: The somatic mutation rate of DNMT**1**  The co-expression genes of DNMT1 in HNSCCCLSPNUHRF1BRCA1ATAD5TIMELESSCITKIF4BDTL

Paper: PMC7838186
